Paper: PMC3602413
Source: Rummagene, which extracts columns of genes from supplementary tables. Genes are given as human symbols even where the study used another organism, and not in the table's order.

Column: v1.xml-Table_1-Unnamed_0
Genes (19): ABL1, ATR, CSNK1G1, DGKQ, DUSP21, EPHA4, ETNK1, FASTK, FN3K, GK, LCK, MAP3K7, MAP4K5, PDK3, PTK6, STK17B, TAB1, TLK2, TNK2
